Gene lists read by software from the paper's tables and supplementary files (Rummagene). Names were converted to human gene symbols, whatever the organism studied; row order is not kept.

Genes (753): SSRP1, DDX3X, FSCN1, STAT1, GNL2, TUBB, GNL3, FCF1, COL5A1, XPC, DPP4, MYO5A, CCNL1, ZNF512, RPL31, RPL11, RRP9, RBM8A, YWHAH, RPL37A, UBA1, RCN2, CENPC, NES, CLTC, KRI1, RPL23A, SMARCC2, DDX24, NRP1, SON, U2AF1, DKC1, XRCC5, UTP4, RPS3A, COPA, RPL35A, MCCC1, LRP1, SUMO1, CD44, CEBPZ, PWP2, PNN, RPS10, ANXA5, PC, HTRA1, PRPF31, KIF5B, MYH9, CPXM2, ATL3, HNRNPC, PRP4K, PSMC6, PPIL1, FLOT2, PLCL1, CAPN2, MYADM, FAM111B, LLPH, ECHS1, DYNLL1, PRPF40A, ACADVL, RPL13, H2AC11, BRIX1, ACTN1, PBRM1, ACTG1, OSBPL3, MAGED2, DHX15, RPL30, XAB2, RPL36, RPS5, PRDX5, PTK7, RPL27A, SEMA3C, SPTBN1, ACLY, SRP9, RPS18, HADHA, ATP2A2, RPLP0, WDR1, PZP, H1-5, HSPG2, SLC25A3, RRBP1, RPS2, RPL12, RPS3, TMA16, SERPINF1, EFR3A, MRC2, DEK, H2BC5, ARL8B, SRP14, SMARCC1, NOP53, TFPI2, ANXA2, LASP1, CAV2, RPL32, CCN2, F2, NHP2, LOXL2, NT5E, NUCLEOLIN, GREM1, RSL1D1, ASPH, RRP1, ARF6, SNRPB, NOL9, SSBP1, RPL18, H3C1, ARF3, AP3M1, NOC3L, AURKAIP1, DDX52, SLC25A1, MYL9, AP3D1, RRP8, SERPINC1, MYBBP1A, UTP11, AP3B1, G6PD, NSA2, RPL14, BOP1, TPT1, P4HB, NUMA1, DNTTIP2, SRSF6, COL5A2, LDHA, RELA, ATP2B4, CCT7, RAB10, SREK1, TUBA1B, YWHAE, RPS24, EFTUD2, AQR, C3, ARPC5, EIF5A, RAB18, FBLN1, MOXD1, USO1, TGFBI, MYL6, UPF2, MRPL24, TNC, TOR4A, ALB, NPM3, SNW1, VIM, CCDC71L, KRT10, RPS14, WDR46, SURF6, DYNC1I2, MKI67, PFN2, HTT, RBM14, NOP58, RPL4, RPL26, TUBB4B, CCT3, WDR12, SPOUT1, DDX27, FLT1, S100A4, AHNAK, H3-7, CSPG4, CALR, EMD, AHSG, RPS20, SNRPD3, RBM22, SYNM, LACTB, RPL7, RPL10A, GSN, CAMK2D, ETHE1, CCDC80, SERPINF2, VAT1, SUB1, ABCF1, PCCB, RPS23, PFKP, WDR43, SERPINE2, PHRF1, SMARCA5, SNRNP40, PRPF19, BCLAF1, NOL11, HDAC2, YWHAQ, MSN, HDLBP, KPNB1, H1-3, BAG2, SUPT16H, SNU13, H1-4, HNRNPM, AKAP8L, PCDHGA7, HP1BP3, FBL, MCCC2, MFAP1, AHCTF1, SP100, RALY, RPS27, CDH11, RPL17, ANXA6, THY1, PDCD6IP, SDAD1, SMARCB1, CEMIP, HADHB, CFL1, PPIB, PPIA, PFN1, SEPTIN6, DDX21, TJP1, RRP12, COPS7A, HSP90AB1, RAC2, COL1A1, PLRG1, DDX5, EIF6, RPS15, SMARCE1, PELP1, MATR3, RNH1, TKT, RPL29, DCAF13, TRIP12, HNRNPH1, TNXB, TOP2B, GFPT1, NOL7, PABPC4, EIF2S3, HEG1, NAP1L1, RAP1B, DHX37, GSTK1, ALCAM, LOX, EIF5B, RPL34, PRPF8, PCBP1, ZNF668, RAB14, F5, RPLP2, RPS26, RRP1B, DES, COL6A2, SUN1, BCAS2, PPIG, SERPINH1, HNRNPU, RSL24D1, HSPA1A, PLS3, EEF1D, WDR18, WDR74, DYNC1H1, IMP4, CDC40, KRT9, NAT10, PCDHGC3, RUVBL2, NGDN, ITIH2, SYNCRIP, COL6A1, RBM25, RHEB, SMC1A, GTPBP4, LMO7, ELOA, RHOA, RFC1, ATP2A3, UGDH, PCBP2, ANPEP, CDH13, RCL1, FARP1, SRSF2, LGALS3, U2SURP, PKM, RPL19, RPL7L1, COL3A1, MYO1B, ITGA4, ISY1, JAG1, TAF4, FGF2, COL8A1, RPS11, TLN1, CRNKL1, PPP1CC, GJA1, RPS4Y1, RACGAP1, RPS16, ZNF800, CSTB, BANF1, LARP7, MTA2, RMP64, LRRC59, CLIC4, ARGLU1, RPL27, TERT, COLEC12, ATAD3C, PSMD2, SENP3, RPS27A, LACC1, S100A6, MACROH2A1, ITIH3, SDCBP, CTNNA1, FAT4, MAP1LC3B2, U2AF2, PLXNB2, GAR1, RPS4X, ADGRL2, LMNA, COL6A3, GNAI2, ATP5F1C, LMNB2, TBL3, RPL15, PUM3, SCP2, MGLL, PTPRK, ATP5F1B, RPL3, PABPC1, TUBA1C, RPS13, FAM111A, PHIP, IARS1, GLYR1, RABL6, PLEC, ASPM, SKIDA1, DKK1, GANAB, NPM1, ADAMTS1, SP110, PRNP, PDGFRB, PCDHGB2, TUBB6, H2AC4, YWHAB, HSPA9, CHERP, NIBAN2, YWHAZ, CAPZA1, CHMP4B, NOP14, EMILIN1, IGFBP3, NOC4L, EEF1A1, APRT, RPLP1, DDOST, HNRNPF, BST1, TIMP3, HSP90AA1, CCDC86, CCT4, MLF2, AEBP1, RAB1B, TOP2A, RPL5, VASN, SQSTM1, LRRC15, SRRM2, TRA2B, SNRPF, FBN1, SEC22B, CBR1, DYNLT2, RBM39, LAS1L, SPATS2L, RPL8, ITGAV, MECP2, AHNAK2, RECK, RRS1, PRPF38A, PTGES3, VCP, RRP15, PRPH, MAP4, SCIN, HABP2, DDX50, RPS25, LUC7L2, ACACA, CAVIN1, SNX1, CAV1, CCDC144A, CORO1B, EIF3B, MME, MAP1B, PCCA, ANXA1, MMP14, GRN, WDR75, VTN, CALU, CORO1C, PRDX4, NOL10, ARPC1B, DDB1, SFRP1, FLNA, RPS9, SLIT2, EHD2, KIF23, UTP18, SRSF11, EHD1, MACROH2A2, MPHOSPH10, PRDX1, FBN2, GAPDH, CCT8, RPF2, TSR1, SNRPD2, KRR1, DDX54, ERH, IMMT, EBNA1BP2, RPL13A, CDC5L, COL1A2, RPL26L1, NOP56, TFRC, RPL6, CNP, GPC1, CD59, AURKB, SNRNP200, ENO1, RBBP4, YBX1, PPAN, USP14, RPL21, F3, UTP6, ACTR3, PDCD11, ACTB, GCN1, RPL9, IQGAP1, DDX10, SCAF1, NSD2, CTSK, TGM2, TMED1, KRT2, A2M, RPN1, ACTC1, HLA-A, GNB2, IMP3, CALM1, TPM4, RPL38, CANX, WDR36, CYB5R3, CHD3, MAGT1, AP2M1, SMARCA1, GPNMB, RPL24, TUBAL3, HSPB1, CD55, NECTIN3, SERPING1, RPL35, RAB2A, CAVIN3, EEF2, RAN, CD46, H4C1, CKAP4, CLEC3B, CTNND1, PRSS23, SRP72, RPL7A, ITGB1, RPS17, BMS1, TSG101, CCT2, UTP15, THRAP3, DDX18, CRABP2, FAP, RPS8, RAB7A, ACIN1, MVP, RPS12, KHDRBS3, HSPA8, CLIC1, CD109, CLINT1, SLC25A6, CETN2, DLST, DDX56, POLR1G, ITGA5, RIOX1, TRIM28, THBS1, SRSF5, PSIP1, FTSJ3, PLAUR, ERCC6, LTBP2, CD248, QSOX1, RPL23, RPL28, NOTCH2, RPS7, CCDC137, MAK16, TRIOBP, RBBP6, RARS1, ARPC3, DBNL, DDX46, TEX10, COL16A1, RNPS1, MYO1C, ERLIN2, LTBP1, BAZ2A, H2AX, RBM28, SNRPE, RTL8C, HSPA5, HEATR1, LDHB, UTP3, TCOF1, ACTL6A, FASN, MTDH, HBA2, DDX23, FAT1, ABI3BP, VCAN, TUSC3, CMSS1, SUMO2, DSTN, SLC25A5, TSPYL1, NIFK, NQO1, STT3B, EGFR, SND1, MYL12B, BAZ1B, RPL39, EIF4A1, CTNNB1, RPS27L, SRP68, INA, RPL10, FLOT1, TOP1, UBTF, TUFM, MGST3, SRPK2, CACNA2D1, ARPC2, SERPINE1, HSP90B1, PES1, ATP5F1A, CCN1, ITGA2, FKBP10, RPL36AL, POP1, SRRM1, CS, HLA-B, RPS15A, WDR3, MAP7D1, EEF1G, TNFRSF11B, ARHGDIA, UTP14A, H2AZ1, MRPS15, ARID2, GPATCH4, FHL2, FN1, SMARCA2, RPF1, PUF60, SNRPD1, NOP16, PDIA3, ACTN4, FLNC, LGALS1, GBE1, RPL22, ARPC4, ACTR2, H1-2, AP3S1, RGS20, GZF1, KRT1, RPL18A, RPS6, RACK1
Column: mmc1.xlsx-Experiment_2_HGF_CT_HA_Ab_spc-PreyGene

Genes (722): WDR46, EIF5A, MFAP1, SMARCA5, AHSG, COL5A2, EHD2, H2AC4, RPL24, KRT2, RHOA, VTN, HSPA1A, RAB10, GSN, GPNMB, RACK1, CD248, CBR1, SON, RPL23A, TUBA1B, RCL1, RPS15A, ARPC2, VASN, LAS1L, MOXD1, CAV2, SRP9, H2AZ1, DDX24, RPL27A, RACGAP1, MACROH2A2, SNRPF, IMP4, RPL32, COL3A1, MRC2, HSPA5, RPS24, CETN2, ANXA6, RALY, PDLIM5, FARP1, ECHS1, PTGES3, ARPC3, ATP2A2, TOP2B, SUN1, RPL38, DDOST, SNRPB, MCCC2, IGFBP3, RBBP6, PES1, CDCA8, RPL18, MYL6, RPL36, TOP2A, SDCBP, HSP90AA1, DDX21, INCENP, NOL7, HADHA, BAZ1B, CYB5R3, ARF3, EGFR, MYO1C, CKAP4, PAPSS2, VIM, PCBP1, RPL17, MYO1B, RPS19, STAT1, PDIA3, PELP1, RARS1, LTBP1, TBL3, HNRNPU, ITGAV, NOL9, LUC7L2, WDR43, HSP90B1, ENO1, GAR1, GNL3, CORO1B, RPL23, CLTC, RNPS1, NOP56, RAC2, ERH, RPL8, LOXL2, SERPINC1, CRNKL1, SURF6, FAM111A, RRP1, WDR36, UTP3, TUBB3, NOP53, SCIN, CDC40, CHMP4B, SMARCC1, COPA, EIF6, NHP2, RPL10A, AP2M1, ANXA1, RPS2, FBN1, COLEC12, MCCC1, ACIN1, GSTK1, NOP16, LGALS1, WDR1, TEX10, ADAMTS1, ACTN1, MYADM, RRP8, SERPINH1, AEBP1, FAT1, PNN, BAG2, NSA2, RBM8A, RPLP0, TIMP3, MRPL24, DDX5, MYL9, SRRM1, EEF1G, THY1, PUM3, FN1, RPLP2, H1-2, ACLY, RPL35A, PPIG, RPS11, RPL28, PSIP1, RPS12, NRP1, PRDX5, NOL11, VCAN, ETHE1, RPL26L1, CCT7, PABPC1, GLYR1, RPL35, GPATCH4, ATP2B4, CAV1, PRP4K, LMNB2, AURKB, LDHA, PCCB, NOP58, HLA-A, TNC, NOL10, SRRM2, ATP5F1A, RPF2, MMP14, RRS1, FTSJ3, WDR18, BANF1, XAB2, NES, RPL34, F2, FLT1, WDR12, SLIT2, HNRNPC, CORO1C, RPS23, HSP90AB1, ITGA5, SMARCA2, PLRG1, SQSTM1, RPL29, PRPF3, AP3B1, SUPT16H, TLN1, RPL21, RPS9, FASN, CACNA2D1, FBL, RPL5, AHNAK2, MYBBP1A, ARHGDIA, GANAB, RPL4, EIF2S3, SLC25A1, EFTUD2, CCT3, SRSF2, HEATR1, ACTL6A, TGFBI, RPL7A, GZF1, NOC2L, TRIM28, SNRNP40, TAF6, BST1, OSBPL3, LOX, SERPINF2, PWP2, SUMO1, RPS16, CDH13, ASPM, SYNCRIP, HADHB, CALU, CAVIN3, DEK, ABCF1, POP1, MECP2, PRPF8, ANP32E, CD44, RPS3, SP110, CLINT1, PLAUR, SMARCA1, PRPF19, CCDC137, NAT10, MPHOSPH10, INA, POLR1G, SEPTIN2, H3C1, RPS18, SP100, UTP14A, RPL26, IARS1, H1-3, RAB7A, CSTB, SNRPD2, IMP3, ACTN4, MAP7D1, YWHAE, RELA, DDX54, HSPG2, RPS27, TGM2, RPL22, VAT1, PFN1, RPSA, SYNM, RABL6, COL6A1, NOC4L, RPS25, SRP14, RPL18A, NPM3, COL1A1, FLOT2, PPAN, PPIB, ATP5F1B, S100A6, RNH1, RRP12, DDX23, TUBB6, CEMIP, H2AX, RAB5C, NUCLEOLIN, NECTIN3, DDX50, GNAI2, SNRPD3, SND1, ARPC1B, TOR4A, RPL11, SAP18, RPL3, DKC1, DDX46, STT3B, RPL30, ASPH, CLIC1, WDR75, CD109, FSCN1, SFRP1, CTNNA1, PTPRK, DLST, RPL7L1, MYL12B, RBM25, WDR3, ACTB, HNRNPH1, CCNL1, SEPTIN6, ARL6IP4, LMNA, SSBP1, S100A4, DKK1, TUSC3, AP3M1, AP3S1, PRPF40A, ACTR3, MVP, PUF60, ATL3, AHNAK, RAB1B, RPL13A, PCBP2, NIFK, SMARCB1, KIF23, DPP4, CBX5, UTP6, RPF1, RPS27L, CD59, ZNF668, RPS3A, YWHAQ, HNRNPF, TFRC, SPATS2L, DDX27, SLC25A3, ITIH2, COL8A1, RPN1, UTP4, PRDX4, YWHAB, MYH9, PDCD6IP, DNTTIP2, MAK16, CCT4, ERCC6, PRPF38B, SERPINE2, ACTC1, CCDC71L, CNP, RAP1B, CEBPZ, RPL12, BCAS2, COL6A2, NUMA1, H2AC11, FAP, RPL39, PZP, ACAT1, CAPZA1, LRRC15, BAZ2A, KPNB1, RPL31, ARPC4, RPS4Y1, DDX52, PABPC4, GTPBP4, RPS26, ACADVL, GLUD1, ATAD3C, CAVIN1, PRDX1, U2AF2, SMARCE1, RBBP4, KRI1, AHCTF1, LGALS3, TNFRSF11B, IQGAP1, F5, PC, RPS4X, CENPC, UTP11, LMO7, GRN, FBN2, CD46, RPL6, SNU13, HBA2, RBM39, RAN, RPL37A, ANXA2, CCDC80, RPL9, RRP15, RPL19, RBM22, XRCC5, CFL1, RPS6, GNL2, PLEC, LRRC59, TPT1, NIBAN2, DSTN, TOP1, YBX1, TRIP12, RPS8, ACTR2, RPL14, AKAP8L, ARGLU1, CALR, TRIOBP, WDR74, SCAF1, PDGFRB, RPS27A, TUBA1C, ITGB1, TSR1, HSPA9, APRT, MTA2, PSMD2, MKI67, AURKAIP1, SNRPE, SERPINF1, RPS17, U2AF1, NGDN, DDX56, RECK, RPS7, C3, ZNF512, LTBP2, ARID2, TUBAL3, KIF5B, GAPDH, DYNLL1, FTL, A2M, EIF3B, ITGA2, BCLAF1, COL1A2, RPL10, AP3D1, BMS1, RPS13, RPS20, MACROH2A1, PPP1CC, EMD, KHDRBS3, EIF4A1, KRT9, RPS15, SPOUT1, PCCA, QSOX1, CCN1, CPXM2, SLC25A6, SRP68, DDX3X, SUMO2, UBA1, PLCL1, TUBB, AQR, SUB1, HP1BP3, RPL15, RSL24D1, LACTB, TERT, MAGOHB, PHIP, NT5E, RUVBL1, SREK1, UTP18, GREM1, ISY1, KRT1, LLPH, SEC22B, RPS14, RPLP1, SERPING1, RBM28, RSL1D1, H2BC5, CTNNB1, PPIA, MLF2, SERPINE1, HSPA8, ANPEP, HDAC2, CDC5L, SRP72, FGF2, DES, PBRM1, LDHB, SMC1A, DHX15, G6PD, DYNC1I2, SEMA3C, LARP7, ARF6, CTNND1, DDX18, MSN, RTL8C, H1-5, P4HB, TUBB4B, SRSF6, KRT10, RCN2, BRIX1, PLXNB2, SMARCC2, HNRNPH2, SRSF5, YWHAZ, CSPG4, FAM111B, MAGT1, TCOF1, TSPYL1, RMP64, RPS10, COL5A1, ZNF800, MAP4, UTP15, FLNA, SSRP1, SRSF11, CAPN2, CRABP2, U2SURP, ANXA5, RRBP1, TFPI2, COL6A3, SLC25A5, GNB2, NOC3L, PDCD11, MRPS15, THBS1, CANX, RIOX1, CDH11, ACACA, NAP1L1, CAMK2D, IMMT, NOTCH2, PPIL1, H1-4, PRPH, FLNC, GPC1, SUGP2, CTSK, RRP1B, PLS3, HNRNPM, UBTF, MME, RPL7, KRR1, CCDC86, VCP, FBLN1, RPL13, RPS5, TMA16, ALCAM, RPL27, MYO5A, RGS20, CD55, SNRNP200, ITIH3, SDAD1, SLC25A11, ACTG1, DCAF13, PPIL4, ARPC5, RBM14, EEF1A1, EMILIN1, PFN2, CLEC3B, SNRPD1, H3-7, ATP5F1C, EBNA1BP2, TRA2B, EIF5B, EEF1D, CALM1, FHL2, PCDHGC3, RRP9, ALB, HABP2, SENP3, ABI3BP, F3, NQO1, CLIC4, THRAP3, PFKP, SNW1, CHERP, H4C1, BOP1, ERLIN2, TRA2A, TUFM, TNXB, XPC, PKM, EHD1, EEF2, CMSS1, RPL36AL, PRSS23, LRP1, GBE1, HTRA1, RAB11A, NPM1, ARL8B, CCN2, RAB18, YWHAH, MAGED2, UGDH, FKBP10, DYNC1H1, DDX39A, RFC1, PRPF38A, MATR3, HSPB1, EIF4A3, SMARCA4
Column: mmc1.xlsx-Experiment_2_HGF_CT_HA_Ab_int-PreyGene

Genes (1255): BCLAF1, FCF1, CASP3, SUZ12, ITGA2, ECHS1, NKTR, ARPC2, LPCAT2, DARS1, ITIH2, PHF10, PPAN, PSMD12, EEF1B2, ITGB5, PRXL2A, NOL7, MRPS5, CENPV, PSMD4, HSPE1, HNRNPUL2, SRP72, HSPA9, DDX54, RBM22, NOL11, MRPL15, HYAL2, KRT14, RPL13A, EHD4, PTPRK, LOXL2, LDHA, EPB41L3, SP110, SNU13, DDX5, RUVBL1, ELOA, CRIM1, ARPC1B, TGFB2, MYO1D, CD55, MRPS16, CAVIN2, ITGA3, MCCC2, ZDHHC13, CLTC, NOP16, ACTR2, PGAM1, FLOT2, TBL3, NUP54, RARS1, C1orf35, ANPEP, DHCR7, ACOX1, DARS2, SSRP1, FASN, DDX3X, DDX31, PARP2, EEF1A1, RPL13, MRPS21, MCM7, TSPYL1, GANAB, RAC1, RAD23B, SRP9, MRPL28, ALDOA, RPL15, H2AC4, VTN, MYO1B, ARHGDIA, H3-7, RAB1B, SPTLC1, ACTB, BZW1, RPL7A, HDAC1, RPS17, HADHB, RPL30, ANXA1, SRSF11, DIMT1, HYOU1, CD99L2, SLC22A8, SP100, UTP23, PHB1, NSA2, SRP14, RPL10L, NUP98, CAV2, EIF3M, RPL38, IQGAP1, ATAD3B, SNRPA, EIF3E, ABCD3, NIPSNAP1, DAXX, PSMC4, PRPF31, ANXA2, EIF4A3, NUBP2, UBN1, ROBO4, AP3S1, KPNA6, RBM8A, DYNLL1, RAP1B, ATP6V1B2, NUP214, PSMC1, GPATCH1, GJA1, TMEM43, ATP6V1A, SLC39A7, KRT18, FLII, HSD17B10, CDC40, RPS14, CCDC71L, RPS12, RPL21, SRP68, RRP12, FRG1, NUP93, DBN1, DYNC1H1, LMNB2, ATL3, NUP43, RPS26, RAE1, CEP78, RPL10A, SUSD5, RPL5, RPL22, TAF6, XRCC6, RPL10, VWF, STT3A, PRKAR1A, RPS7, CAPRIN1, RPS27L, TEK, BRD9, KMT2A, RPS18, IGF2BP2, SF3B3, EEF1E1, IARS1, H2AC11, SEC63, HNRNPA1, SLC39A10, SON, PPIL1, LAMA5, H1-0, AP2B1, S1PR1, RPS27A, ABCF1, FKBP8, RSL1D1, NSD2, PSMD3, PNN, SCAF1, PPIB, GAPDH, IDH3A, PARVB, EEF1G, FBLN1, UTP18, SRPK1, RPLP1, RAB18, TPR, CNP, IFI16, SLC25A5, COL8A1, EIF3CL, ADAM17, BAZ1A, KRT16, CD276, PBRM1, ARID2, SMN1, RPL23A, SREK1, AQR, PSMD6, EHD2, RFC4, RIOX1, AIMP2, ALDH18A1, SPTBN1, THBS1, RPL28, NOS3, NOM1, SUPT16H, EEF1D, SLC16A1, MGP, TRRAP, PRPF6, TXNDC5, ACACA, MRPS15, SNW1, SPOUT1, RCL1, INCENP, CCDC71, LAMB1, ITPRID2, TUBB4B, EHD1, FDFT1, ARPC4, MPZL1, LACTB, BAZ1B, PUM3, ETFA, PRDX5, SNRPA1, IGF2BP3, MRPS22, PSMD14, EXOC2, PCBP2, ECSCR, MAGT1, U2AF2, MYBBP1A, MAP4, AP3B1, SRSF6, SNRPB, AATF, ALCAM, ARPC3, SMARCC2, PPIA, COX4I1, P4HB, RPL36AL, LAP3, MTHFD2, LONP1, PSMC5, ACO2, MRPL41, BCL7A, CEMIP2, ACLY, IL6ST, BRD7, H1-4, DCTN1, AP3M1, PLXNB2, CKAP4, KRT7, TRIM25, DYNC1LI1, HSPA1L, USP36, PSMC6, CSNK1A1, BACC1, RPF1, GRSF1, NT5E, SUMO2, RPL9, ERH, SEMA6B, CEBPZ, HSP90AA1, HSD17B4, PAPSS2, PYGB, PVR, MAP1B, ECI2, NUP88, PHIP, MOGS, ATAD5, PSMD13, SNRNP70, CWC15, PES1, SYN1, RFC5, TUBA1A, SYNM, LAS1L, UTP11, SRSF2, NSF, COPG1, NPAT, CAVIN1, PROCR, RPS28, NRCAM, UPF1, KIF2A, MATR3, DLST, PHB2, APOC3, SYPL1, ALG10, LTBP2, PCCA, PSMD7, ODF2, ATP5F1B, ACTR3, GC, MCCC1, SPTAN1, PRPF19, HLA-A, CD109, ISY1, HNRNPH3, TUBAL3, REST, PSMC2, F2R, ADAM10, MT-CO2, EIF3B, POLR1G, RPS25, AHNAK2, NOC3L, CSRP1, PLXND1, DNAJC13, TUBA1C, CCN2, SMARCB1, RDH11, LYAR, UMPS, H2BC12, LYZ, RSBN1L, MRPL37, ATP2A2, SERBP1, MDH2, RAB10, NOL6, PCBP1, NOTCH2, SUN1, APOB, UBN2, HNRNPH1, SRSF3, NOC4L, PLCL1, PRPF38A, CHERP, EIF4G1, CDH13, MYH14, RACK1, KPNA2, RALY, SUCLG2, DDX41, ZBTB11, DNAJB6, NRP1, DNM1L, CD93, TUBA1B, NOP56, FSCN1, APMAP, KRT72, RPS3A, DYSF, HNRNPA3, RNPS1, ICAM2, SWAP70, XRCC5, PRDX2, CTNNB1, SRSF7, PCCB, RMP64, HNRNPD, CAPZA1, TRIM28, TAGLN2, ACTG1, PECAM1, RCN1, RPL24, NECTIN2, HSPH1, SEPTIN11, DDX27, EIF5B, FAM111A, SPATS2L, HSPD1, ENG, CDK9, PRPF8, CTNND1, TPM4, PARP1, RAB2A, AHCY, LRRC8A, PEAR1, RANBP1, AXL, IGFBP7, MTA3, REXO4, CAPN2, PITRM1, RING1, SGO2, CHD3, RAN, SEC31A, SUCLG1, MVP, EPHB2, AIMP1, SLC25A6, IMMT, SEC23A, PHLDB2, DNTTIP2, HUWE1, DCHS1, CBX5, HSPG2, LIMS1, BANF1, SLC25A1, CLEC14A, HEG1, RPS20, GPX8, PDCD11, ATP5F1C, LRPPRC, TARDBP, RPS5, MAP4K4, KHSRP, EIF6, CWC22, HNRNPAB, TRIP12, TIE1, TCERG1, WDR18, NOTCH1, IDH3G, ANKRD36, AHCTF1, PKM, NRP2, JAG2, DDX56, PRPF40A, FHL2, GCN1, CCN1, CAD, KRT9, RAB13, ZYX, FUS, POLR2B, ACAT1, RAB5A, F2, TJP2, STXBP1, MECP2, MCM3, ACO1, HNRNPA2B1, RPL4, MCAM, PCDH7, TUBB6, RBMX, EEF2, BCAS2, EIF3I, TAF4, FLNB, RPL7, CAVIN3, ADAM15, CAPZA2, YBX1, NKAP, CETN2, PTPN1, ALB, RBM28, PRDX1, TAF5, CALM1, KNOP1, RRP15, FAU, COL12A1, RBMS2, COPE, BRIX1, ACTN1, MYL6, MEAF6, RANBP2, MTCH2, NDUFA6, MRPL47, GSN, MACROH2A1, DKC1, PDLIM5, DAG1, F10, EIF2S3, TNFSF4, H1-2, H4C1, CCDC12, NES, NOL9, EIF4A1, CHMP4B, CCDC86, GSTK1, COPA, MYH9, MRPS9, HNRNPM, PPIG, GIMAP8, DHRS7, BMPR2, ERLIN2, LAMC1, TST, DHX37, HDLBP, TUBB3, EPRS1, KRI1, NSD1, CAPNS1, STAB1, HSPA4, PLOD2, DPYSL2, RRP9, DDX18, RPS2, ILF3, TTF1, CCAR2, EFTUD2, PTBP1, PLRG1, H1-10, TOP1, GIMAP1, ERCC6, KIF5B, WDR3, DNAJA1, TOP2B, EIF2AK2, JUP, TUBB, AGPS, SMARCD1, PSMC3, MARS1, TFRC, RPL37A, PUF60, MYH10, RAB6A, ITGA6, GPATCH4, CXADR, CD59, PABPC4, PSIP1, RPLP2, SLC25A3, PDHB, SNAP23, ATAD3A, GNG12, RPLP0, SMARCC1, ARF4, NAT10, GAR1, RPS19, WARS1, ADGRL2, ECE1, ACOT9, PTPRB, H2AZ1, FIGNL1, ASCC3, LGALS1, RPL39, U2AF1, EXOSC10, NOL10, UCHL1, CAV1, NUP133, RFC2, NUP205, SNRNP40, CDH5, ALDH7A1, MTHFD1L, LMAN2, TMOD3, APRT, DTYMK, PFKP, CADM3, RPF2, EFEMP1, VASP, MRPL24, IGSF8, TOM1, MYO6, AEBP1, TSR1, CD274, SYN2, CLINT1, RPL27, RPL12, CCT8, ITGB1, CCDC137, RBM17, SEC22B, EPHA2, TMEM33, SENP3, CNIH4, MET, CDH11, BMP1, WDR43, VAT1, U2SURP, NAP1L1, SYP, SEC61A1, NHP2, EED, HP1BP3, DNASE1L1, MYL12B, CWC25, COLGALT1, VAPB, PHF14, PLOD1, PC, KRT6A, COPB2, RPL11, LTBP1, CAPZB, WDR74, COL4A1, DCTN2, MAPK3, YWHAZ, PTRH2, ESAM, CAAP1, TGM2, CALR, PGRMC2, HDAC2, NID1, WDR46, CCT2, HTRA1, ETFB, RPS11, RBBP6, RPL17, ITGB3, NOP2, SMARCA1, DDB1, DDX21, SMARCA4, MSN, RPL23, ILK, RPS4X, MTA2, H2AC21, UTP15, EIF2S1, CDCA2, TMEM214, RPL29, COPB1, S100A11, TPM3, GLS, DCAF13, RPS24, DMPK, GIMAP4, RBBP4, DNAJC9, SND1, G3BP1, S100A10, POP4, SRRM2, HSPA8, POLR2A, HNRNPH2, FDXR, HNRNPL, CCT5, ATP5F1A, POLDIP2, CFL1, HNRNPC, CLDN11, ARF3, CD46, PRSS23, DYNC1I2, H1-1, SEC13, RPL19, ATP1B1, LCOR, HBA2, SUGP2, GNL3L, FADS3, SDCBP, SRSF5, NOP53, NIFK, RRP1, AP2A2, DHX35, RALA, NOP58, SERPINE1, RHOJ, SMARCA5, PLEC, CALU, DHX15, PHGDH, GPX1, SHMT2, DHX9, RPL8, SNRNP200, FTSJ3, RPS9, TMEM109, XAB2, RFC3, GNL2, TMX3, GIT2, NDUFA10, PRKDC, PDCD6IP, CHCHD3, PXDN, UBTF, NUCLEOLIN, SERPINH1, FN1, PFDN1, RPL27A, PGAM5, CDC5L, FNDC3A, PSMD1, ITGAV, RPL26, PABPC1, WDR36, MYO9B, RPL7L1, MACF1, NACA, CSDE1, ALDH6A1, QARS1, DOCK9, PTK7, KRR1, SRPRB, CHD2, CRNKL1, ILF2, PHRF1, RHOC, FUBP1, GTPBP4, TXLNA, HIRA, NOP14, KLC1, NUMA1, OAT, RRM1, AURKAIP1, SQSTM1, GARS1, ARL6IP4, MRPS34, ZNF280C, MYO5A, ADAR, CCT3, AKAP17A, COL5A2, DECR1, AURKB, VCP, VDAC2, PTGES3, HSPA5, CACYBP, CYP51A1, LARP7, PLAT, RPL18A, ACTL6A, MMRN2, ESYT1, IMP4, KHDRBS1, PODXL, SERPINC1, ABT1, USP42, CD9, RBMX2, CCDC144A, TOP2A, HSP90AB1, PPFIBP1, EDIL3, SUB1, SNRPD2, GNAI2, RP9, PDLIM7, NEGR1, MAT2A, DNM2, RPL32, TCOF1, RAI1, MYOF, KRT5, FLRT2, CCT7, CDCA8, SEPTIN2, SCP2, COL18A1, SHROOM3, SNRPD3, RPS27, LASP1, DEK, CYB5R3, SRPX, FAM120A, RPS15, RNH1, UTP4, TMA16, PAK1IP1, STT3B, ABCF2, POP1, PLAU, EIF3A, BUD13, RPS8, YES1, SLC16A3, ELAVL1, MAGED2, HSPB1, CCDC47, RRP8, XPC, RPS13, PCDH1, GNB2, GNB1, HNRNPUL1, RPS16, CENPC, SF3B1, SNRPE, PRNP, CDC50A, KRT2, ZNF668, ESF1, CNDP2, COL4A2, MRPS17, CDK11B, POR, EIF2B4, BAZ2A, CYFIP1, ARHGEF1, TUBB2A, CANX, DDX39A, CDH2, LMNA, TLN1, MAP7D1, HADHA, IKBIP, MRPS7, BOP1, NONO, PLAUR, CCT6A, SUN2, PPP1R13L, DDX23, CLIC1, PTGES2, THRAP3, HNRNPU, IMPDH2, CBX3, KRT13, AKAP8, PSMD11, TUFM, MRPS25, DDX24, BLM, ROBO1, DPYSL3, MRPS18B, RSBN1, SUCLA2, SLC25A11, RPL3, PAK1, ACSL3, RPL22L1, VIM, TRMT10C, FADS2, RAB32, HMOX2, NRG1, UGP2, RPL18, SNRPD1, MYO1C, UTP3, KCTD12, EIF5A, SMARCE1, IPO7, RBM14, RPL6, FBLIM1, DDX10, RCN2, TRA2A, MFGE8, KRT19, DDX52, UTP20, RPSA, SLIRP, RAB11A, VDAC1, F11R, FXR1, RBM39, SURF6, GATAD2A, KIF23, FLNC, CDK1, RBM25, RPL35, SF3A2, RSL24D1, USP14, NCKAP1, LMAN1, PCDHGA12, TEX10, ARAP3, KRT73, AHNAK, FLNA, ACSL4, HMGA1, RABL6, PLXNA2, LBR, WDR12, AGRN, RPS15A, UBAP2L, ATRX, FARP1, SYNCRIP, REPIN1, EBNA1BP2, ATP1A1, LAMP1, MAK16, BIRC5, LDHB, FMNL3, VPS35, RELA, IMP3, TMPO, C1QTNF3, CHD4, COX5B, PRKAR2A, ACADVL, TCP1, ALDH2, TGFB1, COL5A1, HEATR1, RFC1, LRRC59, UTP14A, AP3D1, POLR1E, SFPQ, HNRNPK, MAP2, IGF2BP1, GNAI3, HSP90B1, ACTC1, KRT1, PGK1, RASIP1, SRRM1, BRD1, RACGAP1, GFM1, SMARCD2, LLPH, RPS19BP1, CCT4, NUSAP1, EIF4G2, AP2M1, MMRN1, NPM1, RPL35A, FBL, MMP14, PWP2, ARHGEF2, FNDC3B, SCCPDH, EWSR1, MAP2K2, FAM111B, CD44, STAT3, KRT10, WDR75, PYCR1, NUP160, RTCB, SAMM50, RPS23, RRS1, G3BP2, ZNF800, DDX17, ACP1, BMS1, DDX50, CMSS1, CTNNA1, FAT4, PDIA3, GNL3, H1-5, SNRPF, PDHA1, RPS3, LAMA4, PCDH10, BBX, RPS6, CS, SUMO1, ITPR2, COMT, DDX46, MGST3, ACTN4, RPL34, NGDN, BLVRB, RAB7A, SLC31A1, F5, IDH2, ARL6IP5, LRRC8C, TRA2B, RPL36, UTP6, TAF9, H1-3, LMNB1, ZNF512, DSTN, PPP1CC, ARGLU1, DLAT, PINX1, ARSJ, CORO1B, RPL31, DCBLD2, DYNC1LI2, MKI67, RUVBL2, RRBP1, PSMD2, PTPRF, SERPING1, RGS19, HNRNPA0, PRP4K, HSD17B12, PML, RPN1, GLYR1, HHIP, GZF1, MPHOSPH10, HNRNPR, CACNA2D1, PELP1, GART, PNPLA6, SDAD1, JAG1, HMG20A, MYADM, SULF1, H3C1, RPS10, RMP24, CPT1A, HNRNPF, RRP1B, RAB14, MRPL43, NUP107, RTN4, ITGA5, CLIC4, ADGRL4, RPL14
Column: mmc1.xlsx-Experiment_2_HUVE_CT_HA_Ab_spc-PreyGene

Genes (1152): PHGDH, CASP3, CEP78, XRCC6, ISY1, MYO9B, SRSF5, ACSL4, NOP56, EIF3E, SF3A2, IFI16, DDX3X, ATP5F1B, NID1, SLC31A1, PARP1, CLIC1, RPS11, GLS, RRBP1, CANX, PSMD7, COL4A1, FRG1, RBM14, RPN1, DIMT1, AEBP1, ARF4, RPL23A, GNB2, TRMT10C, COPG1, SUMO2, RFC1, MYH9, PUF60, RCN1, WDR12, DSTN, RAB18, F11R, RPL18, NOP16, FMNL3, RCN2, ANXA1, MATR3, DCAF13, XPC, MRPS7, BCLAF1, SNRPD2, WDR18, EIF5B, ZNF800, MYO1C, PES1, EDIL3, MRPL24, EIF4G1, CACNA2D1, POP4, EEF1D, SUMO1, TMX3, TMEM214, DYNLL1, FCF1, CD109, LIMS1, SSRP1, PRDX1, LONP1, CETN2, EWSR1, NOM1, GATAD2A, H2AC4, ITGA5, IGF2BP3, CHCHD3, NOL11, STAT3, FXR1, RPL30, SNRPB, PSMD6, DDX56, GAR1, SRSF11, KLC1, ARPC3, AKAP17A, RPS27A, CDK11B, SUCLG1, PCBP2, MYO1D, MRPS5, PML, FAM111A, RPL36A, CAVIN1, HNRNPUL1, PCDH7, PGK1, ATP5F1C, CDH13, CAVIN3, PLOD2, PCCB, ARSJ, GFM1, HSD17B10, RAD23B, SMN1, KRR1, COL8A1, COL4A2, CAPZB, KIF23, NUP54, LOXL2, PLOD1, DLST, GIT2, ACOT9, DPYSL3, RPL31, SNRPF, MAGED2, CALU, H2AC21, PRNP, SPTAN1, YWHAZ, AP3M1, HNRNPF, FTSJ3, CAPZA2, WDR43, S100A10, STXBP1, ACOX1, ALDH6A1, LTBP1, DARS1, CBX3, MRPS34, ERLIN2, TOP1, EIF4G2, NONO, ARAP3, BCAS2, UTP3, FLRT2, RPS24, NRP1, FAT4, RBM28, CDK1, AP2M1, HSPA5, TFAM, SLC25A5, NOP53, EPHA2, NAP1L1, HNRNPL, EBNA1BP2, GCN1, TAF5, HSP90AB1, MOGS, LAMB1, PC, ADAR, FKBP8, GRSF1, RCL1, WARS1, PTRH2, SMARCD1, GPATCH1, LMNB1, DMPK, ACP1, RPS20, AATF, H1-0, HSPA1L, DYNC1LI2, ECHS1, RIOX1, BRIX1, PWP2, BCL7A, TIE1, SCP2, PELP1, EED, MKI67, ARPC2, SRSF3, EPB41L3, ZNF280C, TAF6, BAZ2A, ITGA3, RPL19, PSMC5, ATP1B1, ITGB5, CD274, ARHGDIA, DECR1, KRT10, TFRC, SRP14, SMARCE1, HNRNPD, ACTR3, ACTL6A, RPF2, RPL35, NIPSNAP1, TSR1, GPX1, FDXR, NSD1, TCOF1, MRPL28, ROBO4, DDX21, RPL22, DDX10, EXOSC10, KRT18, RPL9, ITGB1, TUBA1A, NOP14, CDCA8, RPS27, RPL7A, ROBO1, CKAP4, RNH1, SMARCC1, MYBBP1A, RPS13, VDAC2, PSMC3, MCCC1, ALB, SYNCRIP, CLIC4, NKAP, RHOC, HSPH1, MAP4, KRT9, SMARCA5, DAXX, SPTBN1, SCCPDH, LAS1L, AP3D1, PDLIM7, PSMD12, DDX46, CD44, MFGE8, HDAC1, DDX52, CCT6A, POR, MAP1B, ACO2, SNRPD3, CLTC, TUBAL3, POLR2B, ESF1, ECSCR, RPL32, SMARCA4, DBN1, SRRM1, HDLBP, F10, RAB2A, HSP90AA1, RAC1, LPCAT2, GNAI3, DDX54, RPS18, RPL12, RARS1, JAG1, RPSA, COL12A1, VDAC1, CCDC12, TMPO, EEF1E1, TUBB6, MYOF, SP100, MRPL47, BUD13, DDX5, EPHB2, GSTK1, CYFIP1, STT3A, TXNDC5, SEC31A, CAV1, FHL2, RPS19BP1, HHIP, TGM2, NOL7, PUM3, RPL13, TPM3, HNRNPUL2, SNU13, ATAD3B, CAVIN2, KRT2, PSMC1, NAT10, RPS23, PDHB, CALR, CS, PRPF8, HNRNPAB, RUVBL2, REXO4, ARL6IP5, ARHGEF2, DNTTIP2, CENPC, ALDOA, COPB1, RTCB, TUBB2A, PRSS23, ARID2, CSNK1A1, AHNAK, ANPEP, PGAM5, LMAN2, SEC23A, PGAM1, PDLIM5, SNRPA, HSPG2, ICAM2, BRD9, H1-10, PRKDC, PLXNB2, RRP9, SLC39A7, IDH3A, DHX35, CSDE1, PABPC1, ACACA, MAGT1, PNPLA6, TNFSF4, NRG1, BICRA, SUPT16H, SRP9, CCT2, UTP4, KPNA6, ATP6V1A, ELOA, MRPS15, RPL38, HNRNPU, RRP1B, HYOU1, BAZ1A, PRXL2A, EFTUD2, NRP2, ITIH2, NUP88, RPL7, PCDH1, ALDH2, CYP51A1, SLC25A3, PPIL4, CDH11, PTPN1, MMP14, PHB2, SERBP1, RRP12, MYO5A, ACTR2, JAG2, MCM3, TUBB4B, RPL22L1, NKTR, P4HB, SURF6, SUB1, PLCL1, RBM8A, ATAD5, MTA2, CDH5, IKBIP, NDUFA6, TMEM33, REST, RAB5A, SEC61A1, ZNF512, COL5A1, SMARCC2, ARHGEF1, HSPB1, SUN2, SRSF2, RPL15, FUBP1, PFKP, SND1, DEK, ARF3, SUSD5, BBX, POLR1E, SPATS2L, NGDN, RPF1, SAMM50, NECTIN2, TGFB2, MTCH2, MYL12B, ADGRL2, CAD, MRPS16, MMRN1, UBN1, PSMD3, PSIP1, RPS12, PLRG1, MPZL1, COLGALT1, RPS27L, RBBP6, FSCN1, EEF1A1, GIMAP1, SLC16A3, TXLNA, SYN2, SERPING1, PRMT1, NRCAM, DYSF, IL6ST, RPL37A, APMAP, PPIG, ITGB3, MRPS25, RPL11, LRRC8A, PPAN, PROCR, EHD2, CLEC14A, PTPRF, U2SURP, RPL5, NUP205, CDC40, PPP1CC, MRPS9, GZF1, PTPRB, PYCR1, VPS35, TPM4, RPL23, CDH2, PSMC4, NOL6, RPL27A, NUCLEOLIN, EIF4A1, CCT3, PAK1IP1, MRPS22, ERH, GLYR1, LYAR, NDUFA10, MAP4K4, SREK1, NOTCH1, SMARCB1, RPS16, MACF1, PSMD14, COX4I1, ATP6V1B2, MCM7, CD99L2, PEAR1, RAB6A, ARGLU1, RDH11, KRT19, GNL3, RPL36, DDX50, SF3B1, NPM1, ETFA, BLM, EEF1B2, FLNA, MRPL43, PSMD4, H1-4, ILF3, DDX24, IMPDH2, IDH2, UTP6, UPF1, C1orf35, RAB14, RRS1, MRPS17, LMNA, TMOD3, U2AF2, SUCLG2, FBLN1, LRRC8C, ALCAM, HNRNPH3, PRDX5, SPOUT1, PHF14, RPS10, CMSS1, TEK, DNM2, HNRNPA1, PRPF19, CAPZA1, DYNC1H1, NUP107, RACK1, ZDHHC13, KRT16, TLN1, RPL36AL, ATAD3A, HSD17B12, HDAC2, EIF2B4, HTRA1, HP1BP3, RAI1, RMP24, LDHA, PPP1R13L, HMOX2, POLR1G, SEMA6B, SENP3, LRPPRC, CDC50A, CHERP, ITPR2, RPS2, RAN, CCDC137, AURKAIP1, MVP, PTPRK, NSD2, RPL26, ASCC3, UTP18, HSD17B4, ATP2A2, ALDH18A1, EIF3I, FADS2, PYGB, NOC4L, EEF1G, DDX27, NUMA1, S100A11, KRT5, IGSF8, ATP1A1, RPS3, ADAM17, MYH14, XRCC5, G3BP1, VIM, UCHL1, PRPF31, H3-7, PRPF6, MACROH2A1, VASP, RPL13A, RPL6, CNIH4, RPL17, KRT1, VTN, TGFB1, CD59, CCT4, RPS3A, H1-3, KHSRP, RELA, RPS6, RPS4X, H2BC12, BRD7, TMEM43, EHD1, RPL8, KIF2A, UTP23, SRSF6, RPLP0, RAB13, CHD2, MAPK3, MTHFD1L, SYN1, GIMAP4, MRPL41, LLPH, GPX8, NHP2, KRT6A, MRPL37, KRT13, DHX15, TAF4, APRT, NEGR1, UTP14A, CDC5L, KRT72, CCDC86, KNOP1, CWC25, RPS25, PPFIBP1, DLAT, ITGA2, RFC3, APOC3, INCENP, SEC13, ITGA6, LAMC1, LCOR, EIF3M, RPL21, PGRMC2, KIF5B, RPL28, DDB1, EEF2, HBA2, PLEC, NOC3L, FLNB, RPL18A, HSPA9, MARS1, AP2A2, SERPINH1, ILK, PRKAR2A, SFPQ, F5, MYO1B, CENPV, EIF3A, PHB1, XAB2, TUBB3, GNAI2, HIRA, EIF2AK2, GPATCH4, HNRNPA2B1, THRAP3, ACLY, PABPC4, CCT8, PLXNA2, IQGAP1, FN1, ACSL3, SRP68, AQR, UTP15, MRPS18B, DNASE1L1, SERPINE1, PCDH10, WDR46, HNRNPM, TRA2A, SF3B3, PPIL1, RPL35A, FAU, SLC25A1, PODXL, PAPSS2, RAE1, RPL10A, NOP2, GANAB, IMP4, UBAP2L, RPL10, DPYSL2, RPS7, NOL9, MRPS21, IDH3G, RSL1D1, SUN1, RPL24, ADAM10, EPRS1, JUP, BANF1, HYAL2, DOCK9, NES, KCTD12, CRIM1, ETFB, DHX37, IMMT, LDHB, MT-CO2, RPL7L1, ESYT1, AHCTF1, SRP72, CCN1, CYB5R3, CAPNS1, ARL6IP4, RBBP4, RP9, PSMD13, TRIM28, BIRC5, ACTG1, WDR74, PHF10, ECI2, SEC22B, ERCC6, CADM3, HMG20A, MTA3, KRI1, RPS14, AP2B1, WDR3, AGPS, MYO6, TMA16, WDR75, RPS8, SHMT2, GJA1, H2AC11, WDR36, FIGNL1, RPL14, DNAJC13, RRP15, EIF3CL, AURKB, CNP, TPR, CALM1, RBM25, PPIA, DHX9, FADS3, HADHA, TUFM, IGF2BP1, IARS1, CWC22, APOB, PLAT, SUZ12, PNN, SLC16A1, AP3B1, RRP1, SEPTIN11, PCDHGA12, KRT14, IGF2BP2, RACGAP1, ITGAV, RPS9, ATL3, NUSAP1, THBS1, TUBA1B, FARP1, DCHS1, CCDC47, RPS17, ILF2, RPL34, F2R, RALY, RPL27, ZBTB11, RPL3, HSPE1, ANXA2, CD93, ENG, ACAT1, EIF2S1, NACA, H1-2, MSN, GNB1, SRPRB, S1PR1, SNRNP40, EHD4, MPHOSPH10, NOP58, GAPDH, PBRM1, TBL3, FBL, RBM39, TMEM109, HNRNPC, PRPF40A, CRNKL1, SP110, MAGOH, DNAJA1, ABCF2, SNW1, RUVBL1, COPA, G3BP2, KHDRBS1, TTF1, DKC1, RPLP1, PARP2, EIF5A, HNRNPH1, ADGRL4, COPE, CHD4, CAPRIN1, FAM120A, NOL10, CEBPZ, SRPX, DDX39A, PRPF38A, PCCA, CTNNB1, KPNA2, KRT73, MAK16, NT5E, CD55, KMT2A, EIF2S3, YBX1, MYH10, EIF6, ACTN1, BMS1, DDX31, DDX17, COX5B, DNAJB6, SMARCD2, PSMD2, MGP, PTK7, SNRNP70, MDH2, PXDN, PLAU, CCT5, SMARCA1, TUBB, RPS15A, BRD1, PKM, PRP4K, RMP64, KRT7, FNDC3B, FBLIM1, ATRX, RPLP2, AHNAK2, OAT, HMGA1, MRPL15, RTN4, LAMA4, U2AF1, ARPC1B, PDIA3, NUP214, RPS5, EFEMP1, PSMC2, AIMP1, PSMD11, PLAUR, HNRNPH2, CBX5, RAB10, TOP2B, SRRM2, CABIN1, SNAP23, CCN2, RNPS1, SUGP2, HEATR1, GNL2, PDCD6IP, SQSTM1, SEC63, RALA, CLDN11, CD9, RPL39, STT3B, DHCR7, CHD3, DDX41, REPIN1, PRPF3, CCT7, RPL29, CD46, RBMX2, RAB7A, PDCD11, TEX10, RBM22, RBMX, ELAVL1, NIFK, SEPTIN7, IMP3, SON, CACYBP, NOTCH2, SLIRP, FNDC3A, PSMC6, COL5A2, SEPTIN2, PVR, PECAM1, CCDC71, SGO2, DTYMK, RRP8, PDHA1, ZNF668, LARP7, CAV2, ABCD3, MMRN2, MYL6, CTNNA1, SERPINC1, UTP11, NUP98, MEAF6, GTPBP4, SNRNP200, TST, TUBA1C, ODF2, DCBLD2, ACTB, ESAM, HSPD1, ACTN4, DDX18, PRDX2, HSP90B1, ACTC1, TCP1, DYNC1LI1, CCDC71L, GSN, RBM17, HNRNPA3, MAP2K2, FLNC, IGFBP7, F2, HNRNPR, RSL24D1, STAB1, LACTB, ECE1, BMPR2, RASIP1, HADHB, RAB11A, FUS, PSMD1, H4C1, POP1, RFC2, SLC25A6, VAT1, VWF, CORO1B, RAB32, SRSF7, HNRNPA0, AP3S1, DAG1, RPS19, CFL1, ACADVL, SDCBP, PPIB, RFC5, MAP7D1, CAPN2, AIMP2, PTGES3, RPL4, FAM111B, PCBP1, TOP2A, VCP, SCAF1, SDAD1, NUP160, RHOJ, RPS15, TSPYL1, TRA2B, PRKAR1A, ABCF1, EIF4A3, EIF3B, SHROOM3, SNRPE, RABL6, RAB1B, SUCLA2, BZW1, CTNND1, COPB2, HLA-A, PLXND1, LTBP2, SPTLC1, BOP1, H2AZ1, YES1, CLINT1, ATP5F1A, MAT2A, MCAM, MCCC2, HSPA8, TRIP12, COMT, COL18A1, BMP1, SNRPD1, ZYX, DDX23, RPS26, TARDBP, FASN, BAZ1B, LRRC59, H1-5, H3C1, AXL, HNRNPK, MYADM, CHMP4B, FLOT2, SRPK1, PTBP1, AHCY, ABT1, CSRP1, NSA2, LGALS1, ADAM15, ARPC4
Column: mmc1.xlsx-Experiment_2_HUVE_CT_HA_Ab_int-PreyGene

Paper: PMC12447900 (part 2 of 4)
